Gene lists read by software from the paper's tables and supplementary files (Rummagene). Names were converted to human gene symbols, whatever the organism studied; row order is not kept.

Genes (6): ADA CCL13 CCL2 CCL20 CCL23 NGF
Column: DataSheet1.pdf-0-Olink; DataSheet1.pdf-0-Protein_name

Genes (17): CCL28 CCL4 CD40 CDCP1 CST5 CXCL1 CXCL11 CXCL5 CXCL6 CXCL8 DNER FGF19 HGF IL12B IL18 IL6 LIF
Column: DataSheet1.pdf-1-Olink; DataSheet1.pdf-1-Protein_name

Genes (11): CD274 CSF1 KITLG MMP10 STAMBP TGFA TNF TNFRSF11B TNFRSF9 TNFSF12 VEGFA
Column: DataSheet1.pdf-2-Olink

Genes (10): CD274 KITLG MMP10 STAMBP TGFA TNF TNFRSF11B TNFRSF9 TNFSF12 VEGFA
Column: DataSheet1.pdf-2-Protein_name

Genes (9): CD40 CDCP1 CSF1 CXCL1 CXCL5 CXCL6 HGF IL6 MMP10
Column: DataSheet1.pdf-3-Olink_protein_name

Genes (10): CCL13 CCL2 CCL20 CCL23 CCL3 CXCL8 IL18 IL6 TNFSF12 VEGFA
Column: DataSheet1.pdf-3-Alternative_protein_name

Genes (8): CD40 CDCP1 CXCL1 CXCL5 CXCL6 HGF IL6 MMP10
Column: DataSheet1.pdf-3-Protein_name_used_in_this_manuscript

Genes (9): CCL13 CCL2 CCL20 CCL23 CCL3 CXCL8 IL18 TNFSF12 VEGFA
Column: DataSheet1.pdf-3-Unnamed_2

Genes (30): ADA AXIN1 CCL11 CCL19 CCL4 CCL8 CD244 CD274 CD5 CD8A CST5 CXCL10 CXCL11 CXCL9 DNER FGF19 IL10RB IL12B KITLG LIF S100A12 SIRT2 STAMBP SULT1A1 TGFA TNF TNFRSF11B TNFRSF9 TNFSF10 TNFSF14
Column: DataSheet1.pdf-4-Unnamed_0; DataSheet1.pdf-4-Protein_name

Paper: PMC12894031
